Source: Rummagene, which extracts columns of genes from supplementary tables. Genes are given as human symbols even where the study used another organism, and not in the table's order.

Genes (10): ZDHHC20 NDST1 BNC1 TWSG1 RPS6KA3 DUSP15 MTMR1 ZZEF1 EGR3 ATP11A
Column: jcav07p1668.nxml--Gene_ID
Caption: with different gene elements into the unitary DMG, a total of 7722 DMGs, including 2,**1**  Differentially methylated and regulated genes with methylation profiles in CpG islandsATP11ANDST1MTMR1BNC1EGR3TWSG1ZDHHC20RPS6KA3ZZEF1DUSP15

Genes (6): SLIT2 DUSP15 FAT1 PTPN13 ASS1 IER3
Column: jcav07p1668s2.xlsx-Sheet1-Table_S2_Gene_primers_used
Caption: Table S2  Click here for additional data file

Paper: PMC5039388
